Paper: PMC12784622
Gene lists read by software from the paper's tables and supplementary files (Rummagene). Names were converted to human gene symbols, whatever the organism studied; row order is not kept.

Column: 12987_2025_756_MOESM3_ESM.xlsx-ExN_CA1_down-Genes
Genes (5): GALNT11 NFIB TNRC6C TRAIP DGKG

Column: 12987_2025_756_MOESM3_ESM.xlsx-ExN_CA3_down-Genes
Genes (5): AUTS2 TNRC6C MYCBP2 CPNE7 CACNA1D

Column: 12987_2025_756_MOESM3_ESM.xlsx-ExN_Sub_down-Genes
Genes (9): FNBP1L CDADC1 LRRK2 SORBS1 CADM1 DAPK1 GNL3L CDC14B OSBPL6

Column: 12987_2025_756_MOESM3_ESM.xlsx-Fib_down-Genes
Genes (8): MYH11 ZBTB16 LCN2 ENPP2 HSPA5 FXYD1 ALCAM ACTA2

Column: 12987_2025_756_MOESM3_ESM.xlsx-Oli_up-Genes
Genes (6): CPLX2 SIDT2 ZFHX2 AMD1 MCAM SOX10
